Gene lists read by software from the paper's tables and supplementary files (Rummagene). Names were converted to human gene symbols, whatever the organism studied; row order is not kept.

Genes (10): ACTB, ARG1, CD86, IL10, IL1B, MRC1, NOS2, NUPR1, TGFB1, TNF
Column: ADVS-12-2413095-s001.docx-2-Gene

Genes (14): ABCB6, ACOD1, APOE, CCL3, CCND2, CD163, CXCL13, HLA-DOA, IFNG, IL1B, IL1RN, IL7R, JUN, NUPR1
Column: ADVS-12-2413095-s002.xlsx-Sheet1-Unnamed_2

Genes (15): ACTG1, ADORA2B, ARG2, CCL4, CCNE1, CTSD, GNLY, GPR183, HAVCR2, HLA-DOB, HLA-DRB5, IL10, MEF2C, MRC1, TNF
Column: ADVS-12-2413095-s002.xlsx-Sheet1-Unnamed_3

Genes (13): ACTR2, AGL, CCL2, CD44, ELK4, IL4, IL4R, KLRC3, LMNA, MERTK, PDCD1, PLD3, RNASE1
Column: ADVS-12-2413095-s002.xlsx-Sheet1-Unnamed_4

Genes (15): ACTR3, AGRN, C1QB, CCL13, CCL3, CXCR4, ELK1, HLA-C, IFNG, IL11, KLRD1, KLRK1, NR4A3, SPP1, TIGIT
Column: ADVS-12-2413095-s002.xlsx-Sheet1-Unnamed_5

Genes (13): ADAMTS13, AK3, CCL17, CCL5, E2F3, FCGBP, IL13, IRF5, JUND, KLRC1, LAG3, PSAP, TCF7
Column: ADVS-12-2413095-s002.xlsx-Sheet1-Unnamed_6

Genes (14): AIF1, AK4, CCL18, CCL7, CTLA4, EDN1, FTL, GADD45B, IRF1, KLRC2, KLRD1, MGAT4A, MMP9, TGFB1
Column: ADVS-12-2413095-s002.xlsx-Sheet1-Unnamed_7

Genes (14): AKR1A1, AQP4, C1QB, CCL22, CCL8, CD55, CX3CR1, EZH2, F13A1, IL23A, LAYN, MAP3K20, RFXAP, TNFRSF1A
Column: ADVS-12-2413095-s002.xlsx-Sheet1-Unnamed_8

Genes (13): ALDH7A1, ARG1, CCL13, CCL24, CTSZ, FGF18, FGFBP2, LGALS1, RBPJ, RFX5, STMN1, TNF, TNFRSF1B
Column: ADVS-12-2413095-s002.xlsx-Sheet1-Unnamed_9

Genes (14): ALDH9A1, ASS1, CCL17, FGFR1, IFNA5, IL1R2, KYNU, LYVE1, PER1, RRAS2, S1PR5, SERPING1, TREM2, VCAM1
Column: ADVS-12-2413095-s002.xlsx-Sheet1-Unnamed_10

Genes (14): ALDOA, APOC1, BST2, CCL22, CSTB, FCGR3A, FOSL2, FYN, GZMB, IFNA4, IL18BP, IL6, MAP3K5, VEGFA
Column: ADVS-12-2413095-s002.xlsx-Sheet1-Unnamed_11

Genes (12): ALDOB, CALCOCO2, CD40, COLEC12, EGR1, HEY1, IFI27, IFNA2, MAP3K1, PLAC8, TOX, VEGFB
Column: ADVS-12-2413095-s002.xlsx-Sheet1-Unnamed_12

Genes (12): ALG1, C1QA, C1orf21, CASP1, CXCL9, FABP5, IFNA1, ITGAV, MAP3K3, MYO7A, TSPYL2, VEGFC
Column: ADVS-12-2413095-s002.xlsx-Sheet1-Unnamed_13

Genes (11): ANG, C1QC, CCL1, CXCL10, DAB2, JAG1, LGMN, MAP3K4, TGFBR3, VEGFD, YPEL5
Column: ADVS-12-2413095-s002.xlsx-Sheet1-Unnamed_14

Genes (11): ANGPTL4, ATOX1, CCL11, CSRNP1, CXCL11, EGF, JAG2, MAP3K7, PLEK, PSME3, STAB1
Column: ADVS-12-2413095-s002.xlsx-Sheet1-Unnamed_15

Genes (11): ANKZF1, CCL13, CCL5, CTSA, CTSB, CTSS, FGR, IL4I1, MAP3K8, MMP9, REL
Column: ADVS-12-2413095-s002.xlsx-Sheet1-Unnamed_16

Genes (11): AKT1, ARPP19, CCL14, CCR7, CD74, CTSB, FTL, HLA-C, KLRF1, NOTCH1, SKIL
Column: ADVS-12-2413095-s002.xlsx-Sheet1-Unnamed_17

Genes (11): AKT2, ARTN, CCL15, CTSC, HLA-B, IL1A, LGMN, PDGFA, PIK3R1, SPON2, TPT1
Column: ADVS-12-2413095-s002.xlsx-Sheet1-Unnamed_18

Genes (11): ARRB2, AURKA, CCL16, CD300A, CTSD, FOXP1, GSN, HLA-DMB, IL1B, PRDX1, PTK2
Column: ADVS-12-2413095-s002.xlsx-Sheet1-Unnamed_19

Genes (10): B3GALT6, CCL17, CD14, CD86, HLA-DMA, RGCC, S1PR1, SPP1, TGFB1, TMEM176A
Column: ADVS-12-2413095-s002.xlsx-Sheet1-Unnamed_20

Genes (11): ARRB1, B3GAT1, CCL18, CD80, CTSB, GPNMB, HLA-A, PFKFB3, RIPOR2, STC1, TGFB2
Column: ADVS-12-2413095-s002.xlsx-Sheet1-Unnamed_21

Genes (10): B3GAT3, CCL19, CD68, EFHD2, HSPA1L, MYADM, NRAS, PLTP, TGFB3, TNFAIP6
Column: ADVS-12-2413095-s002.xlsx-Sheet1-Unnamed_22

Genes (10): B3GNT3, CCL2, DUSP16, HSPA1B, MMP14, NOS2, PKM, STK38, TYMP, ZFP36L2
Column: ADVS-12-2413095-s002.xlsx-Sheet1-Unnamed_23

Genes (10): B4GALT1, C1orf162, CCL20, CHP2, HLA-DPB1, HSPA2, MMP19, SH3BGRL3, USP36, VAV2
Column: ADVS-12-2413095-s002.xlsx-Sheet1-Unnamed_24

Genes (10): B4GALT2, CCL21, HLA-DQB1, KIR2DS5, MARCO, MMP9, RASGRP3, SORL1, TC2N, VCAN
Column: ADVS-12-2413095-s002.xlsx-Sheet1-Unnamed_25

Genes (10): ARL4C, B4GALT4, CCL22, CLEC7A, FAM177A1, HLA-G, HPGDS, IL2RA, NFKB2, VEGFA
Column: ADVS-12-2413095-s002.xlsx-Sheet1-Unnamed_26

Genes (9): B4GALT7, BIN2, BTG2, CCL23, IL15, KIR3DL1, LGALS3, NFKB1, WNT7B
Column: ADVS-12-2413095-s002.xlsx-Sheet1-Unnamed_27

Genes (9): BIK, BMP2K, CCL24, CD14, FASLG, FCRL6, KIR3DL2, MYC, TSC22D2
Column: ADVS-12-2413095-s002.xlsx-Sheet1-Unnamed_28

Genes (9): ANXA2, BPNT1, CCL25, FCGR3A, HSPA1A, NFATC4, RIPOR2, SAMD3, TNFSF12
Column: ADVS-12-2413095-s002.xlsx-Sheet1-Unnamed_29

Genes (8): CACNA1H, CCL26, FCGR1A, MAPK14, RFXANK, STAT4, TNFSF8, TYROBP
Column: ADVS-12-2413095-s002.xlsx-Sheet1-Unnamed_30

Genes (8): ARHGAP18, CAPN5, CCL3, CD276, CREB1, FLNC, RGPD5, TYROBP
Column: ADVS-12-2413095-s002.xlsx-Sheet1-Unnamed_31

Genes (6): CASP6, CCL3L1, FLNA, GNLY, IFNA17, NEU1
Column: ADVS-12-2413095-s002.xlsx-Sheet1-Unnamed_32

Genes (6): CCL3L3, CD44, HSPA5, IFRD1, KLRG1, KRAS
Column: ADVS-12-2413095-s002.xlsx-Sheet1-Unnamed_33

Genes (5): CCL4, CD74, CDK1, FLNB, PDE4B
Column: ADVS-12-2413095-s002.xlsx-Sheet1-Unnamed_34

Genes (5): CCL5, CENPA, HSPA4, NR4A1, PRKX
Column: ADVS-12-2413095-s002.xlsx-Sheet1-Unnamed_35

Paper: PMC12120759
